Paper: PMC11757230
Source: Rummagene, which extracts columns of genes from supplementary tables. Genes are given as human symbols even where the study used another organism, and not in the table's order.

Column: mmc1.docx-0-Antibody
Genes (5): PTPRC, ITGB1, CD34, CD44, THY1
